Paper: PMC9636149
Gene lists read by software from the paper's tables and supplementary files (Rummagene). Names were converted to human gene symbols, whatever the organism studied; row order is not kept.

Column: 12276_2022_Article_864.nxml--Target
Caption: cellular alterations [e.g., development of secondary mutations [EGFR T790M and C797S38,43,44, BCR-ABL T315I44, BRAF V**6**]  Additional targeted therapies that have been clinically used for cancer treatmentPARPDNMT1DNMTHDAC3HDACEZH26IDH18IDH2ProteasomeBcl-2Smoothened
Genes (6): IDH1 IDH2 BCL2 EZH2 HDAC9 DNMT1
